Paper: PMC3334571
Gene lists read by software from the paper's tables and supplementary files (Rummagene). Names were converted to human gene symbols, whatever the organism studied; row order is not kept.

Column: gb-2012-13-2-r8.nxml--Gene
Caption: (Figure 3a). We note that these numbers are not directly comparable to previous studies [**1**]  High-confidence mSNPs in CEUTTC13MGC3207PPP4R2LDHCRNF186FLJ32569NDUFAF2PCGF3LTAIGSF2GSTM5ASCIZTACSTD2HLA-CHLA-DRB5LYCATPARK2ITPR1PSMD5BTN3A2RAPGEF3FAM83ACRIP2
Genes (21): ATMIN, BTN3A2, CD101, CRIP2, GSTM5, HLA-C, HLA-DRB5, ITPR1, LCLAT1, LDHC, LTA, NDUFAF2, PCGF3, PPP4R2, PRKN, PSMD5, RAPGEF3, RNF186, SACK1A, TACSTD2, TTC13
